Paper: PMC10761136
Gene lists read by software from the paper's tables and supplementary files (Rummagene). Names were converted to human gene symbols, whatever the organism studied; row order is not kept.

Column: KEPI_19_2298058.nxml--Gene_Name
Caption: low methylation levels, as shown in the m6A modification differential volcano plot (Figure 3a). **Table 1**  The top ten significantly up- regulated or down-regulated m6A modified peaksMAP3K1KIF24NDUFS1B4GALT4CDKN2CTAB3SLC26A1ANTXR2DNAJC11NUP62VPS4BANKRD12CCDC18STAMBPL1SP140LKNDC1PLCH1VPS28AC093297.2UBE2D1
Genes (19): ANKRD12 ANTXR2 B4GALT4 CCDC18 CDKN2C DNAJC11 KIF24 KNDC1 MAP3K1 NDUFS1 NUP62 PLCH1 SLC26A1 SP140L STAMBPL1 TAB3 UBE2D1 VPS28 VPS4B

Column: KEPI_A_2298058_SM1927.xlsx-Sheet1-Gene_Regulation_Info
Caption: Supplementary Table 7.xlsx  Click here for additional data file
Genes (172): AJUBA ANTXR2 AP3B1 APOL1 APOLD1 ASAP1 ATAD2B ATG12 ATG4A AVEN BBC3 BEND7 BICD1 BLTP3A BTBD3 CARS1 CASZ1 CCDC102A CCDC174 CCDC40 CCDC59 CCDC69 CCDC88A CCPG1 CDC7 CDKN2C CEMIP CENPE CENPS CHD2 CLDN2 CLOCK CNTLN COG6 CREBRF DAB2 DDN DNAJA1 DNAJB12 DNMBP DPY19L3 EIF2S1 EIF4ENIF1 ELL ELOA EPHB4 ERRFI1 ESRP1 FARS2 FBXO38 FRA10AC1 FRYL FYCO1 GABBR1 GARS1 GBA1 GCNT3 GCOM1 GEMIN6 GJB2 GOT1 GPSM2 HBEGF HES2 HNF4A IFIH1 IFIT3 INTS4 IQGAP2 ISM1 JAKMIP3 JMJD1C KATNA1 KBTBD11 KBTBD2 KDM6B KIF14 KIF16B KIF21B KIF26A KLC3 KLF11 KNDC1 KRT13 LEF1 LIMCH1 LRATD2 LRRC61 LTN1 MBD3 MEF2C MLLT3 MTF1 MTMR10 MUC5AC MX1 NEDD4 NEK2 NRP1 NSMCE2 NUF2 NXPE3 OTUD1 PAM PARD6B PDE7A PDP1 PGAP4 PLS1 PLXNA2 POGLUT3 POLR2M PPP1R3B PROS1 PROX1 RAB12 RAB3B RAD50 RAP1GAP RAP2A RFFL RHOBTB3 RNF43 ROCK2 RPP40 RSPH3 SDF2 SERTAD2 SEZ6L2 SGO1 SH3BP5 SHANK2 SHPRH SKP2 SLC20A1 SLC25A20 SLC2A3 SLC7A1 SLC7A5 SLC7A8 SP140L STK17A TCF12 TIGD5 TNFSF15 TNKS TNXB TPPP TRPM7 TUFT1 UACA UBXN10 USP25 USP6NL VASN VEGFA VGF VPS37B VSIR WDR81 WWC2 XYLB ZC3H6 ZDHHC21 ZFAND3 ZNF281 ZNF436 ZNF440 ZNF516 ZNF532 ZNF558 ZNF799

Column: KEPI_A_2298058_SM1927.xlsx-Sheet1-Unnamed_4
Caption: Supplementary Table 7.xlsx  Click here for additional data file
Genes (171): AJUBA ANTXR2 AP3B1 APOL1 APOLD1 ASAP1 ATAD2B ATG12 ATG4A AVEN BBC3 BEND7 BICD1 BLTP3A BTBD3 CARS1 CASZ1 CCDC102A CCDC174 CCDC40 CCDC59 CCDC69 CCDC88A CCPG1 CDC7 CDKN2C CEMIP CENPE CENPS CHD2 CLDN2 CLOCK CNTLN COG6 CREBRF DAB2 DDN DNAJA1 DNAJB12 DNMBP DPY19L3 EIF2S1 EIF4ENIF1 ELL ELOA EPHB4 ERRFI1 ESRP1 FARS2 FBXO38 FRA10AC1 FRYL FYCO1 GABBR1 GBA1 GCNT3 GCOM1 GEMIN6 GJB2 GOT1 GPSM2 HBEGF HES2 HNF4A IFIH1 IFIT3 INTS4 IQGAP2 ISM1 JAKMIP3 JMJD1C KATNA1 KBTBD11 KBTBD2 KDM6B KIF14 KIF16B KIF21B KIF26A KLC3 KLF11 KNDC1 KRT13 LEF1 LIMCH1 LRATD2 LRRC61 LTN1 MBD3 MEF2C MLLT3 MTF1 MTMR10 MUC5AC MX1 NEDD4 NEK2 NRP1 NSMCE2 NUF2 NXPE3 OTUD1 PAM PARD6B PDE7A PDP1 PGAP4 PLS1 PLXNA2 POGLUT3 POLR2M PPP1R3B PROS1 PROX1 RAB12 RAB3B RAD50 RAP1GAP RAP2A RFFL RHOBTB3 RNF43 ROCK2 RPP40 RSPH3 SDF2 SERTAD2 SEZ6L2 SGO1 SH3BP5 SHANK2 SHPRH SKP2 SLC20A1 SLC25A20 SLC2A3 SLC7A1 SLC7A5 SLC7A8 SP140L STK17A TCF12 TIGD5 TNFSF15 TNKS TNXB TPPP TRPM7 TUFT1 UACA UBXN10 USP25 USP6NL VASN VEGFA VGF VPS37B VSIR WDR81 WWC2 XYLB ZC3H6 ZDHHC21 ZFAND3 ZNF281 ZNF436 ZNF440 ZNF516 ZNF532 ZNF558 ZNF799

Column: KEPI_A_2298058_SM1926.xlsx-Sheet1-Unnamed_1
Caption: Supplementary Table 9.xlsx  Click here for additional data file
Genes (864): A4GALT AANAT ABCG1 ABHD16A ABHD8 ABI2 ABLIM3 ACHE ACOT6 ACOT9 ACOXL ACSM3 ACTN2 ADCY4 ADGRF1 ADGRF4 ADIRF ADPRH AFAP1 AFAP1L1 AGMAT AGR2 AGRN AGT AK3 AK4 AKR1B10 AKR1B15 AKR1C1 AKR1C2 ALG10B ALOXE3 ALPK1 ALPK2 AMIGO2 AMOT AMOTL2 ANAPC15 ANGPT1 ANKHD1-EIF4EBP3 ANKRD22 ANKRD44 ANKS4B ANTXR2 AP1G2 AP1M2 APCDD1 APOBEC3G APOE ARC ARHGAP22 ARHGAP5 ARHGEF10 ARL17B ARL4C ARMCX3 ARNT ARNT2 ASB9 ATAD3B ATF6 ATF7IP2 ATP13A3 ATP1A3 ATP2C2 ATP5MC2 ATP6V1G2 ATXN7L3B AURKC AXDND1 AXL B3GNT7 B4GALNT1 BAIAP2 BCL7A BCL7C BDNF BEND6 BEND7 BICC1 BIRC3 BLMH BLOC1S4 BMPR1A BORA BRD2 BRMS1L BST2 C1orf159 C1orf21 C1orf74 C2CD4A C2orf42 C2orf92 C3 C6orf141 CA5B CACNA2D2 CAD CADPS2 CALHM2 CAPN7 CAPN9 CARS1 CARS2 CASP2 CBY1 CCDC110 CCDC141 CCDC17 CCDC174 CCDC40 CCDC71L CCDC78 CCDC91 CCL28 CCL5 CCND1 CCNL2 CCPG1 CCT3 CCZ1B CD14 CD44 CD74 CDC27 CDC50B CDKN1A CDKN2B CDX1 CEACAM16 CEBPD CENPE CENPS CENPS-CORT CFAP119 CFAP210 CFAP251 CFAP92 CGNL1 CHMP1B CHMP6 CHN1 CHP1 CHRNA9 CHST15 CHST7 CHSY3 CIART CIBAR1 CIMIP2C CIROZ CKMT1A CKS2 CLCN1 CLDN2 CLEC18A CLEC2D CLIP4 CLMN CLOCK CMTM6 CNDP1 CNDP2 CNGA1 CNTF COG6 COL6A1 COL6A5 COL9A3 CORT COTL1 CPEB2 CPXM1 CREB5 CROT CRTC2 CRYBB3 CSPG4 CUL3 CXCL3 CXCL5 CXCL8 CYB5R2 CYGB CYP24A1 CYP4F11 CYS1 DCLK1 DCST2 DCTD DDIT3 DDIT4 DDN DDX39B DDX3Y DENND10 DENND2C DEPDC1 DEPDC1B DFFA DFFB DGAT2 DGUOK DHRS2 DHX58 DLG2 DNAAF11 DNAAF4 DNAH9 DNAJB5 DNM3 DNMBP DOC2B DOCK1 DPM2 DRAXIN DRC9 DUSP1 DYRK2 EDA EDN2 EDNRB EGF EGR3 EML1 EML6 ENPEP EPB41L1 EPHA1 EPPK1 ERBIN EREG ERICH5 ERN1 ERRFI1 ETFRF1 ETNK2 EVX1 EXD1 EXOSC10 EYA3 F7 F8 FAM110A FAM111A FAM124B FAM131B FAM171A1 FAM180B FAM227A FAM227B FAM25A FBLN5 FBRS FBXO5 FCGBP FCGRT FEN1 FHL1 FHOD1 FILIP1L FKBP10 FKBP14 FLACC1 FMN1 FOLR3 FOS FOXA2 FOXN1 FOXN3 FOXP1 FRMD6 FXR1 GABPB1 GABRE GALC GALM GALNT5 GALNT8 GASK1B GBP5 GEMIN4 GIPC2 GJB2 GJC1 GLS2 GLTPD2 GLUD1 GLYAT GMEB1 GNAL GOSR2 GPC4 GPCPD1 GPR137C GPR176 GPSM2 GRHL2 GRHL3 GRPEL2 GSR GSTA4 GSTM3 GTPBP1 H1-5 H3C1 H3C7 H4C2 H4C9 HACL2 HCRT HDC HECW2 HERC5 HES4 HEYL HGH1 HHEX HIF1A HKDC1 HLA-DMA HLA-DMB HLA-DOA HLA-DPA1 HMGA2 HMGCS1 HMGN3 HMGN5 HNF1B HOXA1 HOXA10 HOXA11 HOXA13 HOXA2 HOXA3 HOXA4 HOXA5 HOXA6 HOXA7 HOXA9 HOXB13 HOXB3 HOXB6 HOXB7 HOXB8 HOXB9 HOXD8 HPS6 HRG HSD11B1 HSPA1A HSPA1B HSPH1 HTATIP2 HTR1D HUS1B HYAL1 IFNL3 IFT70A IKZF3 IL10RA IL17B IL18BP IL2RG IL31RA IL6ST IMP3 IMPDH1 ING1 INHBE IQGAP2 IRAK1BP1 IRF6 ISG15 IZUMO1 JCAD JDP2 JOSD1 JPH4 JUN KBTBD7 KCNE3 KCNJ10 KCNRG KCNS3 KCTD19 KCTD7 KCTD9 KDM4B KDM5D KIAA1614 KIAA1671 KIAA2012 KIF12 KIF18A KIF1B KIF2C KLC3 KLF9 KLHL17 KLHL5 KNDC1 KPNA2 KRI1 KRT13 KRT14 KRT20 KRT8 KSR2 LACTB LAMTOR1 LARP7 LBR LBX1 LEMD1 LENG9 LILRB3 LIMCH1 LIMK1 LIPG LIPH LIPT2 LMOD1 LMOD3 LMTK1 LMTK3 LONRF1 LPXN LRRC20 LRRN4 LRTOMT LSG1 LSM6 LTA4H LYSMD1 LZTR1 LZTS1 MAFG MAN2B2 MAP1A MAP2 MAP3K1 MAP3K14 MAP6D1 MASP2 MAT1A MBNL3 MCCD1 MCFD2 MCTP1 MCTP2 MDFIC MEF2C MEI1 MEPCE METAP1 MEX3B MFSD6L MICA MICB MID1 MIER3 MKLN1 MLLT11 MLXIP MMRN2 MORC2 MOSPD2 MPPE1 MPZL2 MRFAP1 MRFAP1L1 MRO MROH6 MRPL42 MRPS30 MTARC2 MTMR11 MTOR MTRF1L MX2 MXRA5 MYADML2 MYO16 MYO18B MYOM3 NAALADL2 NAMPT NANP NAP1L5 NATD1 NAXD NBEA NDUFAF1 NEK3 NEO1 NETO2 NFKBIL1 NGDN NIM1K NINL NKX1-2 NLRP2 NOC2L NOXRED1 NPIPB8 NQO1 NR4A1 NR5A1 NR6A1 NRCAM NRL NRN1 NRP1 NRP2 NRXN2 NTSR1 NUDC NUDT12 NUMA1 NUSAP1 OGFOD1 OIP5 OSBP2 OSBPL1A OSR1 OTUD1 OTULINL OXSR1 P2RX4 P3H2 PAH PAK4 PANO1 PAPPA2 PAQR3 PARP11 PCDHB9 PCDHGB3 PCSK5 PCYOX1L PDE3B PDE4B PDE8B PDPR PERM1 PEX14 PEX7 PFDN4 PGBD5 PGD PGM2L1 PHKG2 PHOSPHO1 PI3 PIDD1 PIERCE2 PIGB PIGBOS1 PIK3AP1 PIKFYVE PILRA PILRB PINK1 PIR PLA2G2A PLA2G4A PLAGL1 PLCG2 PLCL1 PLCL2 PLCXD2 PLEKHN1 PNMA2 PODXL2 POFUT1 POLD3 POLR2L PPFIBP1 PPP1R15A PPP1R35 PPP3CB PPWD1 PRAC1 PRAC2 PRCD PRDX4 PRF1 PRKCH PRMT3 PROSER1 PROX1 PRPF8 PRR14 PRSS8 PSEN2 PSPH PTGER3 PTPN13 PTPN9 PTPRB QPCT RAB20 RAB26 RAB27A RAB3B RALGAPA1 RAP2A RASEF RASGRF2 RASL12 RASSF2 RCOR3 RD3 REEP2 RFC3 RGS17 RHBDD1 RHBDF2 RHBDL2 RHCE RHOBTB3 RIBC2 RICTOR RILP RMC1 RNF121 RNF141 RNF223 RNF38 RNF40 RPA1 RPA2 RPP25 RPRML RPS27L RPTOR RRAGD RSAD2 RSRP1 RTN2 S100P SAMD9 SARNP SAXO4 SCARF1 SCCPDH SCN8A SCPEP1 SDF4 SDHC SDR9C7 SELPLG SEMA5A SERP2 SERPINA4 SERPINF1 SERPINF2 SERTAD4 SETD9 SFXN5 SGPP2 SH3BGRL SH3BP5 SH3YL1 SHF SIDT1 SIX4 SKA1 SKAP1 SKI SLC16A1 SLC16A14 SLC1A3 SLC22A3 SLC25A2 SLC25A46 SLC25A48 SLC26A9 SLC2A14 SLC35E4 SLC3A1 SLC46A3 SLC51B SLC7A1 SLC7A11 SLC7A8 SLC9A4 SLCO5A1 SMIM30 SMPDL3B SMTN SMYD4 SNAPC1 SNCG SNUPN SNX33 SOCS2 SORCS2 SP4 SPACDR SPATA12 SPDYE3 SPTBN1 SPTBN2 SRCAP SRM SRMS ST6GALNAC1 ST6GALNAC2 STAT5A STEAP1 STEAP2 STK40 STOX2 STT3B SUN2 SYNE1 SYNM SYT16 SYT7 TACSTD2 TADA1 TARBP1 TARDBP TAS2R20 TAS2R41 TAS2R60 TBC1D22A TCAIM TEF TEX14 TEX15 TGFBR3 THBS3 THEMIS2 THTPA TIAM2 TLCD2 TLE2 TLE4 TM9SF2 TMEM139 TMEM156 TMEM169 TMEM170B TMEM178B TMEM192 TMEM229B TMEM236 TMEM255B TMEM265 TMEM268 TMEM37 TMEM44 TMEM52B TMOD2 TMPRSS3 TMPRSS4 TMT1A TNFAIP3 TNFRSF11B TNFRSF1A TNFRSF1B TNIK TNNI2 TNNT3 TNXB TOMM22 TOMM40 TPM1 TPPP TRAF5 TRAPPC2B TRAPPC9 TRIB3 TRIM13 TRIM7 TRMT61A TRPV3 TSC22D4 TSPAN2 TTC23 TTC7A TTLL6 TVP23C TXNIP UBA5 UBXN11 ULBP2 USP25 USP8 USP9Y UTS2 VEGFA VIM VSIR VWA2 VWA7 WDR19 WDR72 WDR81 XAF1 XKR8 XPNPEP1 XPOT YIPF5 YPEL5 YTHDC2 ZBTB34 ZBTB35 ZBTB7C ZC3H12B ZCWPW1 ZDHHC2 ZEB1 ZFHX2 ZFP36 ZFP57 ZFP91 ZGRF1 ZMAT1 ZNF175 ZNF19 ZNF202 ZNF222 ZNF223 ZNF224 ZNF225 ZNF226 ZNF230 ZNF234 ZNF256 ZNF26 ZNF264 ZNF284 ZNF304 ZNF329 ZNF337 ZNF407 ZNF432 ZNF460 ZNF470 ZNF501 ZNF502 ZNF516 ZNF543 ZNF547 ZNF548 ZNF618 ZNF629 ZNF699 ZNF711 ZNF773 ZNF805 ZNF814 ZNF83 ZNF84 ZNF846 ZNF850 ZNF891 ZRANB2 ZYX

Column: KEPI_A_2298058_SM1926.xlsx-Sheet1-Unnamed_2
Caption: Supplementary Table 9.xlsx  Click here for additional data file
Genes (868): A4GALT AANAT ABCG1 ABHD16A ABHD8 ABI2 ABLIM3 ACHE ACOT6 ACOT9 ACOXL ACSM3 ACTN2 ADCY4 ADGRF1 ADGRF4 ADIRF ADPRH AFAP1 AFAP1L1 AGMAT AGR2 AGRN AGT AK3 AK4 AKR1B10 AKR1B15 AKR1C1 AKR1C2 ALG10B ALOXE3 ALPK1 ALPK2 AMIGO2 AMOT AMOTL2 ANAPC15 ANGPT1 ANKHD1-EIF4EBP3 ANKRD22 ANKRD44 ANKS4B ANTXR2 AP1G2 AP1M2 APCDD1 APOBEC3G APOE ARC ARHGAP22 ARHGAP5 ARHGEF10 ARL17B ARL4C ARMCX3 ARNT ARNT2 ASB9 ATAD3B ATF6 ATF7IP2 ATP13A3 ATP1A3 ATP2C2 ATP5MC2 ATP6V1G2 ATXN7L3B AURKC AXDND1 AXL B3GNT7 B4GALNT1 BAIAP2 BCL7A BCL7C BDNF BEND6 BEND7 BICC1 BIRC3 BLMH BLOC1S4 BMPR1A BORA BRD2 BRMS1L BST2 C1orf159 C1orf21 C1orf74 C2CD4A C2orf42 C2orf92 C3 C6orf141 CA5B CACNA2D2 CAD CADPS2 CALHM2 CAPN7 CAPN9 CARS1 CARS2 CASP2 CBY1 CCDC110 CCDC141 CCDC17 CCDC174 CCDC40 CCDC71L CCDC78 CCDC91 CCL28 CCL5 CCND1 CCNL2 CCPG1 CCT3 CCZ1B CD14 CD44 CD74 CDC27 CDC50B CDKN1A CDKN2B CDX1 CEACAM16 CEBPD CENPE CENPS CENPS-CORT CFAP119 CFAP210 CFAP251 CFAP92 CGNL1 CHMP1B CHMP6 CHN1 CHP1 CHRNA9 CHST15 CHST7 CHSY3 CIART CIBAR1 CIMIP2C CIROZ CKMT1A CKS2 CLCN1 CLDN2 CLEC18A CLEC2D CLIP4 CLMN CLOCK CMTM6 CNDP1 CNDP2 CNGA1 CNTF COG6 COL6A1 COL6A5 COL9A3 CORT COTL1 CPEB2 CPXM1 CREB5 CROT CRTC2 CRYBB3 CSPG4 CUL3 CXCL3 CXCL5 CXCL8 CYB5R2 CYGB CYP24A1 CYP4F11 CYS1 DCLK1 DCST2 DCTD DDIT3 DDIT4 DDN DDX39B DDX3Y DENND10 DENND2C DEPDC1 DEPDC1B DFFA DFFB DGAT2 DGUOK DHRS2 DHX58 DLG2 DNAAF11 DNAAF4 DNAH9 DNAJB5 DNM3 DNMBP DOC2B DOCK1 DPM2 DRAXIN DRC9 DUSP1 DYRK2 EDA EDN2 EDNRB EGF EGR3 EML1 EML6 ENPEP EPB41L1 EPHA1 EPPK1 ERBIN EREG ERICH5 ERN1 ERRFI1 ETFRF1 ETNK2 EVX1 EXD1 EXOSC10 EYA3 F7 F8 FAM110A FAM111A FAM124B FAM131B FAM171A1 FAM180B FAM227A FAM227B FAM25A FBLN5 FBRS FBXO5 FCGBP FCGRT FEN1 FHL1 FHOD1 FILIP1L FKBP10 FKBP14 FLACC1 FMN1 FOLR3 FOS FOXA2 FOXN1 FOXN3 FOXP1 FRMD6 FXR1 GABPB1 GABRE GALC GALM GALNT5 GALNT8 GASK1B GBP5 GEMIN4 GIPC2 GJB2 GJC1 GLS2 GLTPD2 GLUD1 GLYAT GMEB1 GNAL GOSR2 GPC4 GPCPD1 GPR137C GPR176 GPSM2 GRHL2 GRHL3 GRPEL2 GSR GSTA4 GSTM3 GTPBP1 H1-5 H3C1 H3C7 H4C2 H4C9 HACL2 HCRT HDC HECW2 HERC5 HES4 HEYL HGH1 HHEX HIF1A HKDC1 HLA-DMA HLA-DMB HLA-DOA HLA-DPA1 HMGA2 HMGCS1 HMGN3 HMGN5 HNF1B HOXA1 HOXA10 HOXA11 HOXA13 HOXA2 HOXA3 HOXA4 HOXA5 HOXA6 HOXA7 HOXA9 HOXB13 HOXB3 HOXB6 HOXB7 HOXB8 HOXB9 HOXD8 HPS6 HRG HSD11B1 HSPA1A HSPA1B HSPH1 HTATIP2 HTR1D HUS1B HYAL1 IFNL3 IFT70A IKZF3 IL10RA IL17B IL18BP IL2RG IL31RA IL6ST IMP3 IMPDH1 ING1 INHBE IQGAP2 IRAK1BP1 IRF6 ISG15 IZUMO1 JCAD JDP2 JOSD1 JPH4 JUN KBTBD7 KCNE3 KCNJ10 KCNRG KCNS3 KCTD19 KCTD7 KCTD9 KDM4B KDM5D KIAA1614 KIAA1671 KIAA2012 KIF12 KIF18A KIF1B KIF2C KLC3 KLF9 KLHL17 KLHL5 KNDC1 KPNA2 KRI1 KRT13 KRT14 KRT20 KRT8 KSR2 LACTB LAMTOR1 LARP7 LBR LBX1 LEMD1 LENG9 LILRB3 LIMCH1 LIMK1 LIPG LIPH LIPT2 LMOD1 LMOD3 LMTK1 LMTK3 LOC122455342 LONRF1 LPXN LRRC20 LRRC51 LRRN4 LSG1 LSM6 LTA4H LYSMD1 LZTR1 LZTS1 MAFG MAN2B2 MAP1A MAP2 MAP3K1 MAP3K14 MAP6D1 MARS1 MASP2 MAT1A MBNL3 MCCD1 MCFD2 MCTP1 MCTP2 MDFIC MEF2C MEI1 MEPCE METAP1 MEX3B MFSD6L MICA MICB MID1 MIER3 MKLN1 MLLT11 MLXIP MMRN2 MORC2 MOSPD2 MPPE1 MPZL2 MRFAP1 MRFAP1L1 MRO MROH6 MRPL42 MRPS30 MTARC2 MTMR11 MTOR MTRF1L MX2 MXRA5 MYADML2 MYO16 MYO18B MYOM3 NAALADL2 NAMPT NANP NAP1L5 NATD1 NAXD NBEA NDUFAF1 NEK3 NEO1 NETO2 NFKBIL1 NGDN NIM1K NINL NKX1-2 NLRP2 NOC2L NOXRED1 NPIPB8 NQO1 NR4A1 NR5A1 NR6A1 NRCAM NRL NRN1 NRP1 NRP2 NRXN2 NTSR1 NUDC NUDT12 NUMA1 NUSAP1 OGFOD1 OIP5 OSBP2 OSBPL1A OSR1 OTUD1 OTULINL OXSR1 P2RX4 P3H2 PAH PAK4 PALS2 PAPPA2 PAQR3 PARP11 PCDHB9 PCDHGB3 PCSK5 PCYOX1L PDE3B PDE4B PDE8B PDPR PERM1 PEX14 PEX7 PFDN4 PGBD5 PGD PGM2L1 PHKG2 PHOSPHO1 PI3 PIDD1 PIERCE2 PIGB PIGBOS1 PIK3AP1 PIKFYVE PILRA PILRB PINK1 PIR PLA2G2A PLA2G4A PLAGL1 PLCG2 PLCL1 PLCL2 PLCXD2 PLEKHN1 PNMA2 PODXL2 POFUT1 POLD3 POLR2L PPFIBP1 PPP1R15A PPP1R35 PPP3CB PPWD1 PRAC1 PRAC2 PRCD PRDX4 PRF1 PRKCH PRMT3 PROSER1 PROX1 PRPF8 PRR14 PRSS8 PSEN2 PSPH PTGER3 PTPN13 PTPN9 PTPRB QPCT RAB20 RAB26 RAB27A RAB3B RALGAPA1 RAP2A RASEF RASGRF2 RASL12 RASSF2 RCOR3 RD3 REEP2 RFC3 RGS17 RHBDD1 RHBDF2 RHBDL2 RHCE RHOBTB3 RIBC2 RICTOR RILP RMC1 RNF121 RNF141 RNF223 RNF38 RNF40 RPA1 RPA2 RPP25 RPRML RPS27L RPTOR RRAGD RSAD2 RSRP1 RTN2 S100P SAMD9 SARNP SAXO4 SCARF1 SCCPDH SCN8A SCPEP1 SDF4 SDHC SDR9C7 SELPLG SEMA5A SEPTIN3 SERP2 SERPINA4 SERPINF1 SERPINF2 SERTAD4 SETD9 SFXN5 SGPP2 SH3BGRL SH3BP5 SH3YL1 SHF SIDT1 SIX4 SKA1 SKAP1 SKI SLC16A1 SLC16A14 SLC1A3 SLC22A3 SLC25A2 SLC25A46 SLC25A48 SLC26A9 SLC2A14 SLC35E4 SLC3A1 SLC46A3 SLC51B SLC7A1 SLC7A11 SLC7A8 SLC9A4 SLCO5A1 SMIM30 SMPDL3B SMTN SMYD4 SNAPC1 SNCG SNUPN SNX33 SOCS2 SORCS2 SP4 SPACDR SPATA12 SPDYE3 SPTBN1 SPTBN2 SRCAP SRM SRMS ST6GALNAC1 ST6GALNAC2 STAT5A STEAP1 STEAP2 STK40 STOX2 STT3B SUN2 SYNE1 SYNM SYT16 SYT7 TACSTD2 TADA1 TARBP1 TARDBP TAS2R20 TAS2R41 TAS2R60 TBC1D22A TCAIM TEF TEX14 TEX15 TGFBR3 THBS3 THEMIS2 THTPA TIAM2 TLCD2 TLE2 TLE4 TM9SF2 TMEM139 TMEM156 TMEM169 TMEM170B TMEM178B TMEM192 TMEM229B TMEM236 TMEM255B TMEM265 TMEM268 TMEM37 TMEM44 TMEM52B TMOD2 TMPRSS3 TMPRSS4 TMT1A TNFAIP3 TNFRSF11B TNFRSF1A TNFRSF1B TNIK TNNI2 TNNT3 TNXB TOMM22 TOMM40 TPM1 TPPP TRAF5 TRAPPC2B TRAPPC9 TRIB3 TRIM13 TRIM7 TRMT61A TRPV3 TSC22D4 TSPAN2 TTC23 TTC7A TTLL6 TVP23C TXNIP UBA5 UBXN11 ULBP2 USP25 USP8 USP9Y UTS2 VEGFA VIM VSIR VWA2 VWA7 WDR19 WDR72 WDR81 XAF1 XKR8 XNDC1N XPNPEP1 XPOT YIPF5 YPEL5 YTHDC2 ZBTB34 ZBTB35 ZBTB7C ZC3H12B ZCWPW1 ZDHHC2 ZEB1 ZFHX2 ZFP36 ZFP57 ZFP91 ZGRF1 ZMAT1 ZNF175 ZNF19 ZNF202 ZNF222 ZNF223 ZNF224 ZNF225 ZNF226 ZNF230 ZNF234 ZNF256 ZNF26 ZNF264 ZNF284 ZNF304 ZNF329 ZNF337 ZNF407 ZNF432 ZNF460 ZNF470 ZNF501 ZNF502 ZNF516 ZNF543 ZNF547 ZNF548 ZNF618 ZNF629 ZNF699 ZNF711 ZNF773 ZNF805 ZNF814 ZNF83 ZNF84 ZNF846 ZNF850 ZNF891 ZRANB2 ZYX
